Paper: PMC6649804
Source: Rummagene, which extracts columns of genes from supplementary tables. Genes are given as human symbols even where the study used another organism, and not in the table's order.

Column: pky032.nxml--Gene_prognosis
Genes (11): COL6A6 DCD GBP4 HES6 KLHL41 KRT9 MUC7 PIP SCGB1D2 SCGB2A2 SPINK7
